Paper: PMC6916434
Gene lists read by software from the paper's tables and supplementary files (Rummagene). Names were converted to human gene symbols, whatever the organism studied; row order is not kept.

Column: 13148_2019_791_MOESM1_ESM.docx-0-Gene
Caption: emerged as key players in DNA hypermethylation in acute myeloid leukemia, gliomas, and paragangliomas [**1**]  Additional file 1: Figure S1. TCGA mRNA RNA-seq data showing TET1, TET2 and hMLH1 expression levels. Figure S2. Western blot showing MAFG levels in un-transduced Colo320 and Caco2, ectopically expressing BRAFV600E (brafV600E) or GFP (gfp) transduced cells and cell lines constitutively expressing BRAFV600E (Co115 and HT29). Figure S3. DNA methylation at mouse Tet1 and Tet2 promoter-associated CGI in conditional Braf-V637 knock-in mice. Figure S4. The UCSC browser view showing Tet1binding on its own promoter and on Tet2 promoter. Table S1. Quantitative RT-PCR primer sequences. Table S2. Pyrosequencing primer sequences
Genes (17): IGFBP7 FOXE3 TET2 FSTL1 DKK3 KCNK13 RAB31 BRAF TET1 SLC6A4 GREM1 SLIT1 GAPDH NEGR1 FAM78A ACTB MLH1
